Source: Rummagene, which extracts columns of genes from supplementary tables. Genes are given as human symbols even where the study used another organism, and not in the table's order.

Genes (413): SEPSECS, CFHR2, CHID1, DNM1L, LDAF1, STAU2, MTSS2, RPP14, LETMD1, PANK1, RPS24, RPAIN, ARHGEF12, D2HGDH, AKAP8L, PIP4P1, RIC8B, EPHB2, ATP5MJ, SELENOP, TRAPPC13, ADD3, ZDHHC4, RXYLT1, ST3GAL1, ELMOD3, MELK, LONRF3, CENATAC, ANKS6, GLYCTK, FAM111A, APOC1, CNOT1, FMR1, SORBS2, TMEM218, FCGR2B, PIGQ, ABLIM3, ACTN1, DTX2, DMD, MRNIP, RPS9, INO80C, CRAT, ATG10, MYOM1, ZNF138, UQCRQ, GOLGA4, TCF7L2, C19orf12, ZBTB7B, TMEM45A, ZNG1A, BAIAP2, MT1E, ZNF688, PSMB7, CA5B, AFDN, CMC2, TXNL4A, KLHDC10, SLC17A3, SULT1A2, PRMT2, PRDM2, ABCG5, IL17RE, NEIL1, CD44, APTX, NUMB, TM2D3, USP8, MTSS1, MBNL1, EFHC1, CCDC50, ZBTB33, ACSM2B, FHL2, KIF13A, MAGI1, NABP1, RPLP0, GLMP, AHSG, CYP3A43, HNRNPC, PATJ, PPHLN1, BCS1L, NDUFC1, ZNF226, ITIH3, RWDD3, GLYAT, CCNL2, TBC1D3F, CYP4F12, CYP2D7, CYP4A11, COL18A1, AQP7, TEDC1, CYP4F3, KDM5B, TBL1X, FAH, QKI, NPC1L1, HPX, CCNT2, ITGA7, CROCC, ZNF446, PRKAB1, SLC2A2, MYH11, FBLN5, TRPT1, UBE2D4, UBE2D3, CCL14, ZDHHC16, SMARCC2, GABARAP, ANO1, VPS29, OXLD1, NPIPA5, RNF115, CTNND1, MACF1, SCRIB, RIF1, MYO19, RCOR3, LRR1, RBM14-RBM4, USP19, ALB, FNBP1, PPCS, NR1H3, ING4, LRRFIP2, ENTREP3, ARMC5, FYRD1, CBY1, CIMAP1B, ENTPD5, SLC30A10, STEAP3, DGUOK, TPPP3, WDR45, TPD52L1, SLC39A14, FAAP100, SNX5, UPF3B, CFHR4, NFYA, LYRM1, HJV, TSEN2, CEACAM1, ITGA6, TTC14, PCCB, LENG8, INSR, RABEPK, FLNB, SERPINA1, FN1, ARL6IP4, SLAIN2, FAM3A, SNX21, ITGB1BP1, WSB1, ACIN1, SLC29A1, MYL12A, ERLIN1, CRELD1, CACTIN, CLSTN1, OGG1, WNK1, PTGR2, ICAM3, SNX29, ASPG, AIMP2, MST1, EHBP1, NUP62, CYREN, PITPNM2, CREM, SPHK2, ZNG1E, INO80E, TMEM107, ACBD5, VEGFB, SERHL2, KIF22, HYAL2, ADHFE1, PI4KB, LTBP3, ARSL, EXOC7, ISOC2, EPOR, THNSL2, WDR6, RPL22L1, PXMP2, NAA60, P4HA2, PARD3, MRPL52, CHTF8, FMO5, AP1G2, COL6A3, HINT1, ADGRF5, SORBS1, PCYT2, MYLK, PPP3CB, BIN1, ARHGEF10L, MON2, RTBDN, SLC25A29, IP6K2, MSI2, IL32, FHIT, COASY, COPE, TMUB2, F7, NR5A2, CDK10, ZNF706, VEGFA, GRK6, RRP8, KIF12, GLUL, LMO7, METTL26, DCUN1D2, PPFIBP1, PREPL, SEMA6C, KLHL24, LIPC, SHFL, CDC14B, CANT1, DNAJC12, BCAT2, AFMID, UBALD1, YIPF1, DHRS1, DENND4C, RHOT1, DERL2, FGFR1OP2, KRAS, APOA2, MMP19, EOLA1, YBX3, MTCH1, SMARCB1, BHMT2, SLC17A4, APOA1, TOR2A, SERGEF, GEMIN8, BTN2A1, RAB5IF, PIGV, NDUFS8, UAP1, SCRN2, WDR62, OPA1, CFAP298, CNGA1, PHB2, CALCOCO1, CAMK2D, ZNF280D, SLC10A7, SLC25A39, LRRC28, COBLL1, TMX2, MFSD12, HM13, ADCK5, IRF3, PLIN2, RPL29, LTBR, NOL3, PAPSS2, FOXP1, TTLL3, NDEL1, COX7C, RGN, KTN1, ERBIN, NBPF12, SBF1, GMPPA, TRIM41, MYO1B, ZNF766, ZNF101, ADGRG6, TCF20, FAM107B, DCN, SLC68A1, GABARAPL1, NASP, MASP1, DCAF6, NCOR2, MFF, TMEM126B, NUMA1, CEP43, KHK, SLC66A2, ITIH4, BICD2, GOLGA2, SLC25A16, ADAM15, PMF1, ACP1, FGFR3, GIGYF2, ATP5F1E, NF2, MLIP, FIP1L1, ANTKMT, EXOC1, TMEM91, CYP4A22, ATP5PD, CCL16, RANGRF, TACC1, USO1, PKMYT1, KLC1, RBMX, NIPA2, TOM1L1, RNF146, TNFRSF11B, QTRT1, CCSER2, MPDZ, ZGPAT, FXYD1, CARD8, APOL3, FMO3, NPIPB4, TFIP11, FTCD, ECHDC2, GSN, RPS21, AP2B1, ZNG1B, MBNL3, SCP2, MYADM, APLP2, REPIN1, SULT1A3, ASGR2, MTFR1L, PQBP1, APOC3, SUOX, CIRBP, NR1I3
Column: CAS-116-67-s002.xlsx-Supplementary_Table_3-Unnamed_1

Genes (72): MELK, OPA1, PI4KB, WDR62, TBL1X, CCL16, IRF3, ARL6IP4, TRAPPC13, HM13, SCP2, GOLGA2, LRRC28, KHK, INSR, COBLL1, SERPINA1, ARHGEF10L, TMUB2, USO1, LYRM1, MTCH1, FN1, NR1I3, MRPL52, CYREN, BAIAP2, ITIH3, INO80E, PRKAB1, DHRS1, SELENOP, ZDHHC16, ADHFE1, FYRD1, FIP1L1, RNF115, CEP43, TCF20, VPS29, IL17RE, SLAIN2, APOC1, ACIN1, KRAS, FLNB, METTL26, MBNL3, PPCS, ATP5MJ, MTSS1, PKMYT1, BCAT2, AFDN, AFMID, PAPSS2, ASPG, THNSL2, MBNL1, LMO7, KTN1, SLC17A4, ECHDC2, APOA1, ANO1, ISOC2, TMEM107, ZNG1B, SLC39A14, CMC2, MSI2, APOC3
Column: CAS-116-67-s005.xlsx-Supplementary_Table_4-Supplementary_Table_S4

Genes (526): DAP3, NCOR1, TBXA2R, RBM41, DEDD2, SPAG4, DENND2B, MBD1, VPS26C, COL4A6, RMDN1, PDLIM2, LYPLAL1, CDK7, DFFA, ADAMTSL4, SHROOM3, MPPE1, MMP24OS, NSUN2, DMTF1, SLC25A14, AHI1, THAP5, NFE2L1, PNPT1, DBI, ABCD4, ZFYVE1, HDAC8, SMARCD1, ALDOC, THAP6, EPS8L3, SLC25A16, ARRB2, WDR20, STX16, POLK, NPHP4, C20orf96, XPNPEP1, WDR62, FRMD8, TAF1A, PDE4D, PCSK6, UPP1, GMIP, ORAI2, CELF1, USF2, AP1M2, ISOC2, GDAP2, NSD2, BRSK2, GTPBP1, DGLUCY, PARP12, PRAME, RTKN, PLK3, BMF, PATL1, NAA16, LRRC56, CLK4, EXOSC1, MAPK8, MEIS2, PARG, RNF14, SLC7A6, NF1, KIAA1191, COL4A5, DUSP16, DCP2, TATDN1, CKAP2, EEF1D, TIMM8B, ITPA, G2E3, PMS2, INF2, ILF3, TSEN15, OSBPL9, ZNF320, SARAF, RBM23, SNX14, RFESD, SLC22A4, MELK, SLC26A6, NEURL4, LRP8, MIB2, UHRF2, SEC31A, MYOF, ZYG11A, TARS2, SLC35F5, FUBP1, CHTF18, PRMT7, EPN1, BTRC, ZCCHC7, SREBF1, APLP2, HUWE1, TMEM54, RNF181, HPS1, EIF4G1, FASTKD4, ACTMAP, MOK, SMARCA4, PDCL, MRPS28, MATR3, EIF4A2, USP37, TMEM14B, PRKAR1A, PTK2, METTL26, RTF2, LTAP1, SRA1, TPRA1, ASXL1, RAPH1, SH3PXD2A, LSM2, GPHN, PFDN5, TRAPPC6B, FBXO22, COX16, DCTN2, HNRNPH3, UIMC1, ANGPTL4, ADARB1, TNRC18, ZNF263, FNBP1, HMGA1, ECHDC2, ERC1, OS9, SNX25, SLC48A1, DUS4L, PLEKHA2, ZNF317, OBSCN, FMNL1, KTN1, RBSN, GRB7, PPP1R12C, GALT, MAEA, POFUT2, CPNE1, MST1R, PARP6, LEF1, TTL, SANBR, TBC1D23, FIS1, ALDH3B1, SLC38A9, SGSM3, PIBF1, TNIP1, CNOT2, NAXD, SH3D19, PLAGL1, CEP44, CARD19, MYL6, ANKRD23, PIP4K2A, DNM2, NFRKB, MAIP1, ZNF207, TANGO2, CS, POC5, KLHL24, NAP1L4, UBL7, IQCE, IL13RA1, KIF23, EME2, TBL1X, ANKRD11, TRIQK, TCIRG1, NOL11, WDR90, UBAC2, ACOT9, BLOC1S1, ARIH2, MRPL2, ULK3, CAST, SAT1, TNS2, MTERF4, SLC67A1, LPCAT4, SMG6, WDR59, ACSF3, NASP, TRIM27, AURKA, RTRAF, ZMYM5, MAOB, DNAH1, REPIN1, DPP7, FAHD2A, HSF1, SNU13, LRRC42, EVI5, SAMD9L, PICALM, BLOC1S6, TRPM4, PGAP2, ANKMY1, OLA1, PTPN23, DNAJC1, CACNB3, EHBP1, DRC8, USP36, MTCL2, TULP4, GLIS3, SGO1, TMEM94, RALY, OSBP2, TOX2, FAM114A1, PTK2B, MAK16, MFF, TBCEL, PDXDC1, RIPK2, CCNYL1, ARHGAP23, CENPT, MTMR3, STARD4, PTPRK, GUK1, CCDC57, TEX22, CREM, MARK3, GCC2, SKP2, QTGAL, TSEN2, TDP1, MSL3, CSTF1, RAD23A, TET3, SLMAP, RGL2, SWAP70, ULK4, AKAP9, CRTC1, RPGR, CPNE7, TXNRD1, ABTB1, IQGAP3, DESI2, EEF2KMT, SLC41A3, TAF1C, PEX11A, SPIN1, DHRS11, LLGL2, RPAP2, KIFC3, KIF21A, XPR1, RPTOR, ACADM, PMM2, ACAA1, CFAP44, AIRIM, ALDH16A1, EP400, CEP192, RHPN1, SUOX, ECM1, ELL2, EPN2, GIGYF2, PKD1, IL15, ACAP3, PWWP2A, FLNB, PSTK, FOXRED1, PRDX5, NCAPG2, FMNL2, DCTN4, PPP1CB, PTPDC1, LAMA5, RPS6KC1, EFHD2, ZNF641, PREP, APOBEC3C, CATSPER1, ALKBH2, ZC3H4, DZIP1L, LENG8, CABIN1, FANCE, MAP4K4, NFATC3, MATCAP2, PCGF6, TRIM56, PDCD10, GLI2, SLC8B1, EFEMP1, NECAP1, TFDP1, RBBP9, MORN1, MRPL30, ALDH3A1, CC2D1B, GUCD1, DGUOK, APP, SFI1, SGCE, GOLGA4, ANAPC15, GABPB2, RASSF8, GRB10, WIZ, CROCC, GGA1, RFC5, APOO, CRACR2B, SLC25A1, ZNF324B, HSD3B7, RSU1, LIMCH1, CUTC, REXO4, TCTN3, PPP1R35, COL27A1, DAG1, CCNL2, AKIP1, SPNS1, GLYR1, GATD1, SIN3A, EAF2, MGAT4B, NISCH, NUBP2, RIDA, NFIB, CDK16, INO80C, KCTD9, UCKL1, ALKBH3, APAF1, BOD1, MGAT5B, POGZ, DCLRE1B, TMEM116, PRKRIP1, BTBD2, TSLIG1, RWDD2B, SARM1, RABGAP1L, MCRIP2, LBR, ZCCHC8, LAMB3, UBR7, UBE3A, OSBPL5, BMAL2, UBXN6, LMCD1, KCTD20, CXXC5, EPB41L1, DENND5B, TRIM59, SDR39U1, MOGS, ERCC2, ZNF638, THUMPD2, ERP29, PUM2, IL24, KATNIP, SNRPN, ALDOA, SIVA1, IFT22, TFR2, ERI3, MLLT10, MBNL1, BOK, DAGLB, CASP8, SAMD4A, PEX2, FOXN1, ST6GALNAC4, SLC25A35, ETV4, PPP1R12A, MEGF6, ETV1, DNAJB6, ESYT2, TSPAN4, PIP5KL1, OTULIN, STYXL1, FIRRM, MAP2K4, SRP9, ADGRE5, PLD1, NUMA1, ARF3, TEAD1, SACM1L, CUL9, TPK1, ELMO2, GBA1, GLMP, COMTD1, TMEM179B, GLT8D1, NUDT5, CPNE8, ARHGAP12, MRPL33, SORBS3, PCMTD1, C6orf89, G3BP2, SLC16A5, SEPTIN6, SRD5A1, STRAP, KLC1, FBXW8, NCOR2, COBL, EFCAB13, PODXL, ZNF695, MAP2K3, FKTN, P2RX4, DYRK1A, MROH6, ZMYND8, PRELID3A, CHEK2, PPFIBP1, IRF3, HLA-B, ZNF213, ABHD11
Column: CAS-116-67-s003.xlsx-Supplementary_Table_5-Supplementary_Table_S5

Genes (527): GLMP, ASXL1, POC5, TRIM27, MEGF6, LYPLAL1, GBA1, UIMC1, TBC1D23, PTPRK, DAP3, TCTN3, PLK3, KIAA1191, SRA1, TNIP1, DUS4L, USP36, TBXA2R, NAP1L4, STRAP, RGL2, KATNIP, PATL1, SLMAP, PDCD10, DGLUCY, C6orf89, COMTD1, HPS1, BLOC1S1, MAP2K4, CDK7, PPP1R12C, PTK2, KIF23, DHRS11, COBL, COL27A1, KLHL24, CEP192, MTERF4, IL15, PDLIM2, ANKRD23, AURKA, GLI2, FIRRM, CHTF18, CACNB3, UBR7, NUBP2, CPNE1, ZNF638, GTPBP1, BTRC, SNRPN, SLC7A6, EVI5, DPP7, PDXDC1, MTCL2, RWDD2B, TSLIG1, ESYT2, NFRKB, LIMCH1, MST1R, TSEN15, NPHP4, ELL2, COX16, TRPM4, SLC22A4, NFIB, CLK4, RFESD, ILF3, HUWE1, ALDOC, TOX2, SLC25A1, DENND2B, ZNF695, TRIM59, DEDD2, EFCAB13, DNAJB6, CCDC57, CAST, STYXL1, PTPN23, ADAMTSL4, PDE4D, EXOSC1, CUL9, BRSK2, NAXD, SLC38A9, THAP6, RBSN, PRKRIP1, STX16, ERC1, RASSF8, COL4A6, SH3D19, DCTN4, CRACR2B, RSU1, TMEM179B, TEAD1, TCIRG1, MMP24OS, ACSF3, C20orf96, LEF1, PRKAR1A, LBR, EHBP1, CABIN1, TARS2, ALKBH2, SIN3A, MEIS2, EPS8L3, ANAPC15, NUMA1, GABPB2, GRB10, EPN1, CASP8, ZNF263, RABGAP1L, PIP5KL1, DFFA, TPK1, ZNF320, RPGR, MELK, NSUN2, APOO, RIPK2, KTN1, MLLT10, RBM23, RTF2, TRIQK, AP1M2, HLA-B, CPNE7, ORAI2, PEX2, OTULIN, SFI1, NUDT5, PTPDC1, METTL26, SLC25A14, UCKL1, FUBP1, ANGPTL4, CNOT2, PDCL, ACTMAP, POGZ, MYL6, DYRK1A, ALDH3A1, EME2, LPCAT4, NEURL4, POFUT2, ABHD11, ECM1, WDR20, ZFYVE1, ACAP3, RFC5, LENG8, SARM1, TMEM54, SLC16A5, CHEK2, CRTC1, SNX25, UBAC2, TEX22, OBSCN, GATD1, DNM2, KIF21A, UHRF2, G3BP2, NISCH, BTBD2, XPNPEP1, PRDX5, SNX14, UBL7, ARRB2, PRAME, ERP29, CELF1, PPP1CB, KCTD20, SPAG4, TIMM8B, UPP1, ZYG11A, EIF4A2, PARP12, ADARB1, CARD19, APAF1, TAF1A, MOGS, KCTD9, MARK3, LRRC42, EP400, MRPL33, LAMB3, RPAP2, DNAH1, DAGLB, RBBP9, SUOX, TFDP1, SLC67A1, EIF4G1, GIGYF2, CPNE8, RAD23A, PFDN5, USF2, PRELID3A, CROCC, ERCC2, GOLGA4, SDR39U1, RBM41, PGAP2, DENND5B, TRIM56, ZC3H4, ZNF317, FIS1, RTRAF, MROH6, COL4A5, RPTOR, ELMO2, PMS2, MATR3, TET3, GGA1, MAP2K3, ALKBH3, PTK2B, SMARCD1, SRP9, CATSPER1, SLC25A16, CREM, LRRC56, ANKRD11, ARF3, STARD4, CEP44, NFE2L1, FKTN, EPB41L1, SIVA1, FANCE, ULK4, SLC48A1, NF1, WDR90, RPS6KC1, PLEKHA2, G2E3, FOXN1, TTL, TMEM94, DMTF1, ABTB1, NFATC3, MBNL1, MORN1, INF2, WDR62, FNBP1, CC2D1B, FLNB, SHROOM3, PEX11A, AKIP1, EFEMP1, AHI1, OS9, MFF, SREBF1, UBXN6, DBI, APOBEC3C, BOK, RNF14, MAP4K4, FBXO22, PRMT7, SGO1, BOD1, ZCCHC7, KIFC3, ALDH3B1, CFAP44, PUM2, ADGRE5, DCLRE1B, SEC31A, PSTK, NCOR1, SLC41A3, XPR1, TSPAN4, LTAP1, ZMYM5, MOK, AKAP9, MATCAP2, DCTN2, FMNL1, DAG1, IQGAP3, SPNS1, SNU13, P2RX4, OSBPL5, DRC8, LSM2, ZMYND8, ABCD4, DZIP1L, GLYR1, TSEN2, PNPT1, RIDA, MRPL30, SLC26A6, MBD1, TFR2, ZNF213, PLAGL1, WDR59, SANBR, POLK, OLA1, RAPH1, HMGA1, THAP5, LLGL2, CDK16, GMIP, RNF181, REXO4, PMM2, DCP2, LAMA5, MAOB, GPHN, MIB2, SEPTIN6, TMEM14B, CUTC, IL24, PARG, BMF, ECHDC2, VPS26C, EEF1D, MAK16, EFHD2, ETV4, TBCEL, CXXC5, ARHGAP12, PREP, TULP4, OSBPL9, ZNF207, AIRIM, ALDH16A1, FASTKD4, EAF2, TXNRD1, DGUOK, SKP2, MRPL2, IFT22, SACM1L, ACADM, CENPT, MGAT4B, NCOR2, SLC25A35, NSD2, MTMR3, SGCE, SWAP70, BLOC1S6, GALT, PIBF1, BMAL2, LRP8, SLC8B1, SAMD9L, SARAF, ZCCHC8, FOXRED1, DUSP16, GDAP2, REPIN1, PPP1R12A, APLP2, THUMPD2, HDAC8, ARHGAP23, TATDN1, PCGF6, ST6GALNAC4, MPPE1, IQCE, FAHD2A, PICALM, APP, RALY, GRB7, QTGAL, MYOF, ALDOA, RHPN1, TNS2, CSTF1, MSL3, SLC35F5, PKD1, NECAP1, ERI3, GLT8D1, HSF1, WIZ, SMG6, PARP6, ARIH2, MAPK8, GCC2, TDP1, SPIN1, NASP, TNRC18, ACAA1, SH3PXD2A, TRAPPC6B, MCRIP2, TANGO2, OSBP2, PIP4K2A, RMDN1, PPP1R35, PODXL, GUK1, CKAP2, SAT1, TMEM116, PCMTD1, NAA16, SAMD4A, DNAJC1, PLD1, PWWP2A, ITPA, CCNL2, CS, ZNF324B, SGSM3, HNRNPH3, DESI2, GUCD1, ZNF641, ISOC2, CCNYL1, MGAT5B, ARMCX5-GPRASP2, TPRA1, FBXW8, INO80C, ANKMY1, KLC1, UBE3A, FAM114A1, MAIP1, LMCD1, FMNL2, EEF2KMT, FRMD8, GLIS3, EPN2, TAF1C, HSD3B7, SORBS3, SMARCA4, USP37, RTKN, MRPS28, IRF3, TBL1X, SRD5A1, IL13RA1, ULK3, PCSK6, NOL11, PPFIBP1, NCAPG2, ETV1, MAEA, ACOT9
Column: CAS-116-67-s003.xlsx-Supplementary_Table_5-Unnamed_1

Paper: PMC11711060
